Source: Rummagene, which extracts columns of genes from supplementary tables. Genes are given as human symbols even where the study used another organism, and not in the table's order.

Genes (8): RIMS2, PPP4R2, USP40, FZD6, TTN, SELENOO, RRBP1, CASK
Column: mmc2.xlsx-Table_S2-Unnamed_2
Caption: total of seven and two candidate genes in family 1 and family 2, respectively (**Table S2**)  Table S2Exome Resequencing Data

Paper: PMC7273530
